Paper: PMC8261504 (part 134 of 183)
Source: Rummagene, which extracts columns of genes from supplementary tables. Genes are given as human symbols even where the study used another organism, and not in the table's order.

Column: ADVS-8-2101458-s006.xlsx-S_Table_8_1_TCGA-Unnamed_165
Caption: Supporting Table 8.1  Click here for additional data file
Genes (694): AASDHPPT, ABCB1, ABHD6, ABRAXAS2, ABTB2, ACKR1, ACKR3, ACP2, ACSS3, ACTA1, ACTL6B, ACTN4, ACVR2B, ADAM28, ADGRG1, ADGRG6, ADNP2, ADORA2B, ADORA3, AHNAK, AK8, ALDH1B1, ALDH3B1, ALG8, AMOTL2, ANKRD10, ANKRD11, ANP32A, AP1M2, AP1S1, APEX1, ARAP1, ARAP2, ARAP3, ARFGAP1, ARHGAP25, ARHGAP45, ARHGAP8, ARHGEF7, ARL4A, ARMCX4, ARRB1, ARX, ASXL1, ATP1B3, ATP2C1, ATP5F1A, ATP5MF, ATP6V0D1, ATP6V1D, ATXN2, AZGP1, BAALC, BASP1, BCL2L12, BCL9L, BDKRB2, BDNF, BECN1, BEX2, BKGD, BLMH, BOC, BRCA2, BTBD3, BTG2, BTN2A1, BUB1B, C14orf132, C1QTNF4, C3AR1, C3orf52, C6, CACNA1E, CALM2, CAMK1, CAMTA2, CAP1, CASS4, CAV2, CCBE1, CCDC106, CCL17, CCL5, CCL7, CCNE1, CCNI, CCNT1, CCT2, CCT6A, CD209, CD300A, CD4, CD44, CD59, CD86, CDC42BPA, CDC42EP3, CDC7, CDK17, CDK2AP1, CDK2AP2, CDKN1C, CELA1, CELSR1, CEMIP, CENPE, CENPV, CEP152, CEP162, CGGBP1, CHD1, CHN1, CIMAP1C, CITED2, CKB, CKS2, CLDN14, CLDND1, CLEC11A, CLINT1, CLK3, CLK4, CLPX, CNTNAP1, COL1A2, COMT, COPS5, COPS9, COQ9, COX7A1, COXFA4L3, CPEB3, CPQ, CRCT1, CREG1, CRIPTO, CRK, CRY1, CSF3R, CSPG5, CSRNP1, CSRP2, CTSS, CX3CL1, CX3CR1, CXCL16, CXCR5, CYB5A, CYB5R2, CYB5R3, CYFIP1, CYP1A1, CYP2R1, CYP3A7, CYP51A1, DAPK1, DCN, DCX, DDIT4, DDX1, DEF6, DEFB1, DEGS1, DENND5B, DGKQ, DHX40, DMRT1, DNAI3, DOCK10, DPP4, DPP8, DRC3, DRG2, DSE, DTL, DUSP4, DUT, DVL1, DYDC1, E2F6, EAF2, EBF3, ECHDC3, EFCAB6, EFNA3, EFTUD2, EGF, EIF1AX, EIF3A, EIF4G1, ELF4, EMB, EMC1, EME1, EMP2, ENO3, ENPP3, ENTPD1, EPHA7, EPOR, EPPK1, EPS8, ERCC8, ESR1, ETS2, EXO1, EXOC3L2, EXOSC10, FABP3, FABP4, FADS1, FANCI, FASTKD3, FBLIM1, FBLN1, FBXL14, FCRLA, FDX1, FEN1, FERMT2, FGB, FGF13, FGFR1OP2, FH, FHDC1, FHIP2B, FKBP7, FMN2, FMO2, FNDC3A, FNTA, FOS, FOSB, FOXO3, FSCN1, FUCA1, FURIN, FZD1, GADD45A, GALE, GALK1, GALNT12, GALNT17, GATA2, GBP1, GCHFR, GEMIN6, GET1, GID8, GJA1, GLB1L2, GLUL, GNAS, GORASP2, GPER1, GRB10, GRHPR, GRM2, GRN, GTF3C4, GUCD1, H2AC14, H3-3B, HAL, HAUS4, HAUS8, HBEGF, HCFC1, HDAC2, HDDC2, HDHD5, HEATR1, HIP1R, HIPK2, HJURP, HK2, HLA-DRB1, HMOX1, HOXB2, HOXD8, HP1BP3, HPGDS, HR, HS6ST3, HSD11B1, HSP90B1, HSPA4, HSPD1, HTR2B, HTR4, HTR5A, ID3, ID4, IER3, IGBP1, IGFBP3, IGSF21, IKBKG, IKZF1, IL17RD, IL33, IL33R, IL4R, IL5RA, IL6, IQGAP2, IQGAP3, IRF2, IRF6, ITM2A, ITPKB, ITPR3, IVD, JMJD7-PLA2G4B, JUN, KALRN, KAT6A, KBTBD3, KCNA1, KCNAB3, KCNJ14, KCTD15, KCTD21, KIF16B, KIF1C, KIF4B, KLF2, KLF3, KLF6, KNTC1, KPNB1, KREMEN2, KRT27, KRT6B, LARP4, LBH, LEPR, LIME1, LMNB1, LMOD2, LPIN1, LPL, LRP8, LRRC71, LRTM2, LY6K, LY9, LYN, MAF, MAP2K6, MBOAT7, MBP, MCC, MCM5, MCM7, MCM8, MCUB, MED28, MED30, MED4, MEIOB, MEIS2, MFAP3, MGAT2, MICAL3, MICU2, MIS18A, MLLT10, MLPH, MLST8, MMP2, MMP21, MNT, MORF4L2, MPEG1, MPZL3, MRPL13, MRPL3, MRPS2, MSMB, MT2A, MTAP, MTMR6, MUC1, MVK, MYC, MZB1, NAA15, NAP1L3, NARF, NARS1, NASP, NAT14, NAXE, NCAM1, NDEL1, NDFIP1, NDRG2, NDRG4, NDST2, NDUFB11, NDUFB5, NDUFB6, NDUFV2, NEIL1, NEIL2, NFE2, NFIX, NFKB1, NGRN, NLK, NLRC5, NNMT, NOCT, NOL6, NOP2, NPL, NPSR1, NR3C1, NR4A1, NTAQ1, NUBP1, NUTF2, OBSL1, OGN, OLIG2, OR1Q1, OR6N1, OR6Y1, OR8B4, ORAI2, OSMR, PAQR4, PARP1, PARP4, PCDH7, PCNT, PCOLCE2, PCTP, PDE4B, PDK1, PDK3, PDK4, PDLIM7, PDXDC1, PER1, PERP, PHKA2, PI4K2A, PICALM, PIK3CG, PIM3, PIP5K1B, PLAT, PLD6, PLEKHG2, PLEKHO1, PLIN4, PLK1, PLPPR5, PLXNA1, PMAIP1, PODXL, POLR3K, PON1, POPDC2, POT1, PPA2, PPARG, PPCS, PPIG, PPP1CA, PPP1CC, PPP1R16A, PPP1R17, PPP2R5D, PRDM2, PRDX1, PRIM1, PRKACA, PRKACB, PRKCB, PRPF4, PRR5L, PRSS23, PSMD13, PSMD6, PSMG4, PSPH, PTGER2, PTGFR, PTGR1, PTH1R, PTHLH, PTN, PTPRC, PVR, PYGM, RAB11FIP2, RAB27A, RAB3IP, RABGGTA, RAD51, RAD51AP1, RAF1, RAP1GAP2, RAP2C, RARA, RARS1, RASD1, RASGRP3, RASSF7, RB1CC1, RBM10, RBM12, RCBTB1, RDX, RGS12, RGS2, RGS4, RHOA, RHOF, RHOV, RIGI, RIMOC1, RNF123, RNF138, RNF7, RPL10A, RPL18A, RPL22, RPL26, RPL27, RPL38, RPL3L, RPLP1, RRAD, RRM1, RSPH9, RUFY3, S100A3, S100B, SACK1D, SAMD4A, SAT1, SCARA3, SDC1, SELE, SEMA3F, SEMA5A, SERP1, SERPINH1, SERTAD2, SET, SFN, SFRP4, SH3BGRL, SHMT2, SHROOM2, SKP2, SLC1A2, SLC22A2, SLC22A23, SLC22A3, SLC26A2, SLC27A6, SLC2A3, SLC2A5, SLC35F3, SLC43A1, SLC44A1, SLC67A1, SLC9A6, SLPI, SMARCA2, SMC3, SMIM8, SMTN, SOAT1, SOD2, SPON1, SPPL2B, SPRED2, SRGAP2, SRI, SRPX, SSR2, ST3GAL2, ST3GAL6, ST6GAL1, STAG2, STRN, STS, STT3A, STX11, STX18, SULF2, SYNCRIP, SYT1, TAC3, TAF1, TAF9B, TAPBPL, TBCA, TCF4, TCFL5, TEAD4, TERT, TF, TFAM, TGM2, THBS2, TIMM8B, TIMP1, TIMP2, TLR3, TLR8, TLX3, TM2D2, TM9SF4, TMEM109, TMEM144, TMEM154, TMEM156, TMEM158, TMEM176B, TMEM266, TMEM51, TMPRSS4, TMSB15B, TMT1A, TNFAIP2, TNFAIP6, TNFRSF21, TOP2A, TOR1AIP2, TOR1B, TRA2A, TRAPPC6A, TRIM22, TRIP6, TRMU, TRPC7, TSKU, TSLP, TSPAN6, TSPY2, TSPYL5, TTC33, TUBA4A, TUBB2B, TUFT1, UBA1, UBA52, UBE2K, UBE2L6, UBL3, UBN2, UBTD2, UGCG, UPF3B, USP1, USPL1, UTP4, UTS2R, VEGFA, VEGFC, VEGFD, VRK2, VWA5B2, WASF3, WDR47, WNT5B, XIRP2, XPC, XPO5, YKT6, ZBTB20, ZC3H7A, ZCCHC14, ZCCHC24, ZFAND6, ZFP36L1, ZMAT3, ZNF202, ZNF280C, ZNF431, ZNF503, ZNF571, ZNF641, ZNF750, ZSCAN22, ZZZ3

Column: ADVS-8-2101458-s006.xlsx-S_Table_8_1_TCGA-Unnamed_166
Caption: Supporting Table 8.1  Click here for additional data file
Genes (689): A2M, ABCC4, ABCF1, ABHD17C, ABHD3, ACAD8, ACSL1, ADAM18, AFF4, AK5, AKAP1, AKAP10, AKAP11, ALB, ALG9, AMOT, ANAPC5, ANXA4, AP1S2, APAF1, APCS, APOBEC2, AQP2, AQP9, AR, ARF1, ARF3, ARF5, ARF6, ARHGAP5, ARHGAP6, ARPC5L, ASB1, ASCL2, ATF1, ATF3, ATOH1, ATP1B1, ATP2B1, ATP2B4, ATPAF1, ATXN3, AUH, AVL9, B3GALNT2, BAALC, BACH1, BAIAP2L1, BASP1, BBOX1, BCL2, BCL6, BET1, BHMT, BIK, BLVRA, BMPER, BPGM, BPTF, BST1, BTF3, BTG1, BTN3A2, BUB1, BUB1B, C1QA, C20orf96, C5, CA14, CALR, CAMK1, CAMKK2, CAPN3, CAV2, CCDC106, CCDC93, CCL2, CCL20, CCN2, CCNB1IP1, CCND1, CCNL1, CCPG1, CCR7, CD2BP2, CD300LF, CD55, CD79A, CD80, CD9, CDC50B, CDC5L, CDCA7, CDK4, CDKN1A, CDKN3, CDO1, CDT1, CDV3, CELSR1, CENPF, CENPN, CENPU, CEP290, CEP43, CEP44, CEP72, CEP89, CERS4, CHCHD2, CHRM4, CIB2, CLDN12, CLEC2L, CLEC4G, CLIP2, CLVS2, CNOT3, COL18A1, COL1A2, COL24A1, COL4A4, COL9A1, COPS3, CORIN, COX6B2, COX7A1, CPA3, CPA5, CRK, CSMD3, CTPS1, CTSB, CTSK, CTSS, CX3CR1, CXCL10, CXCL12, CXCR4, CYCS, CYP26B1, CYP2C9, CYP3A4, DAAM1, DCBLD2, DCTD, DCUN1D3, DDX11, DDX19A, DDX27, DDX39B, DDX3Y, DEFB4A, DENND1B, DHCR24, DHFR, DHRS2, DHX9, DIDO1, DIXDC1, DLEC1, DMD, DMP1, DNASE1L2, DNMT3A, DPP6, DPY30, DRD2, DSC2, DSC3, DUSP5, DUT, DVL3, E2F7, EARS2, ECT2, EDN1, EED, EEF1E1, EEFSEC, EFR3A, EGR1, EIF4E2, EIF5B, EIF6, ENO3, EPB41L2, EPHA5, EPHX2, EPM2AIP1, ERAP1, ERBB3, ERBB4, ETFA, ETFDH, EVI2A, EVI2B, EZH2, FABP5, FADS1, FAF2, FAM111A, FAM13A, FAM199X, FASN, FBLIM1, FBRSL1, FBXW11, FCGR1A, FCN1, FER, FERMT1, FGD2, FGF3, FGF9, FGGY, FKBP9, FLII, FLNB, FLVCR1, FLYWCH2, FNDC4, FOXD2, FRZB, FSAF1, FST, FSTL1, FTSJ1, G6PC3, G6PD, GABRB3, GAD1, GADD45B, GALNT10, GAS7, GDF15, GDF7, GFAP, GIMAP6, GLRX2, GMIP, GMPR, GNAT2, GNB4, GOSR2, GPAM, GPR183, GPRC5A, GPX3, GRB2, GRHL1, GRIN3A, GRM3, GRP, GSK3B, GULP1, H2AC6, H2AZ2, H3C10, H3C7, HAS3, HAX1, HBB, HBE1, HCFC2, HIBADH, HIF1A, HIGD1A, HINT1, HMG20B, HMGA1, HNRNPA1, HOXB13, HOXB2, HOXB9, HOXC4, HRAS, HRC, HSF2, HSP90B1, HSPA13, HSPA6, HSPB1, HSPB7, HTR4, HTR6, HTRA1, IBTK, ICA1, IDI1, IER3, IER3IP1, IFI44L, IFITM3, IGF1R, IGFBP1, IGFBP4, IGFBP6, IGL, IGSF23, IL13RA1, IL1RN, IL22RA1, IMMT, IMPACT, INPP1, INPP4B, IQCE, IRF1, IRF5, ITGA6, KANSL3, KARS1, KCNAB2, KCNJ15, KCNQ5, KDM2A, KDM3A, KIAA1143, KIAA1191, KIF15, KIF23, KIF5B, KLF3, KLHL5, KLHL8, KLK10, KLRC1, KMO, KRT13, KRTAP5-8, LAMP1, LARP4, LCN2, LCP2, LDAH, LDOC1, LETM1, LFNG, LGALS2, LGALS9, LHB, LIG1, LIMK2, LIX1L, LPIN2, LRBA, LRRC42, LRRC49, LTBP4, LUC7L, LUM, LYN, LYPLA1, MAD2L1, MAFB, MAGEA11, MAMDC2, MAN1C1, MAP4K3, MAP7, MAPK11, MAPK14, MBD4, MBL2, MC1R, MCM4, MCM7, MCTS1, MDM4, MED14, MEF2A, MEGF9, MIEF1, MIS18A, MLH1, MLLT3, MMD, MMP23B, MMP8, MND1, MNS1, MOGAT2, MPZL2, MRGBP, MRPL1, MS4A6A, MSI1, MTMR9, MYCBP, MYD88, MYLIP, MYLK, MYO1C, MYO5C, NAALADL1, NANOS1, NAPSA, NCAPG, NDFIP2, NDRG4, NDUFA8, NDUFB3, NDUFS4, NEBL, NEDD4, NEU1, NIPSNAP3A, NME7, NNMT, NPM1, NR2F1, NRCAM, NRG1, NRXN1, NT5DC2, NT5E, NUDT9, OAS1, OLIG2, OPN1SW, OR10J5, OR52E2, OR7D2, OR9G4, OSBPL1A, OSCP1, OSTC, OTUD4, OTUD5, P2RY2, PAK5, PALLD, PARD6G, PASK, PATJ, PBX1, PCBD2, PCBP2, PCDH7, PCDHB3, PCOLCE2, PDCL, PDGFRA, PDLIM1, PDLIM5, PFAS, PGD, PGK1, PIF1, PILRB, PIPOX, PITHD1, PITPNC1, PKDREJ, PLAC8, PLAU, PLCE1, PLCL1, PLCXD2, PLEKHA4, PLEKHA6, PLEKHG3, PLEKHH3, PLLP, PLOD2, PM20D2, PMAIP1, PML, PNN, PNPLA4, PNRC1, POLE, POP1, POR, POSTN, PPARGC1B, PPID, PPP2CB, PRICKLE2, PRIM1, PRKACG, PRKCG, PRKD2, PRMT2, PRTN3, PRX, PSCA, PSMB5, PSME1, PSPC1, PTGER4, PTPN9, PWP1, QSOX1, QTGAL, RAB11FIP5, RAC1, RAF1, RALA, RALB, RAP1A, RASGRP1, RASSF9, RB1, RBM14, RBM47, REEP5, RFC2, RFC3, RGS5, RHOB, RHOBTB1, RIPK4, RNF103, RNF139, RNF149, RNF181, RNF40, RPL10L, RPL13, RPL27, RPL3, RPL36A, RPL4, RPN1, RPRM, RRAS, RUNX3, RYK, S100A8, S100PBP, SAA1, SAP30, SAR1A, SAXO6, SCD, SCUBE2, SDC1, SDC3, SDC4, SDCBP2, SECISBP2L, SEMA3A, SEMA3G, SEMA7A, SERPINB5, SERPINF1, SERPING1, SESN2, SESN3, SESTD1, SFN, SFXN2, SH3BP4, SH3GL1, SHARPIN, SHC1, SHISA5, SINHCAF, SIPA1L1, SKA1, SLC16A1, SLC18A1, SLC19A2, SLC25A11, SLC25A34, SLC25A36, SLC29A1, SLC35D2, SLC39A11, SLC39A6, SLC49A3, SLC5A5, SLPI, SMAD2, SMAD7, SMC3, SNAP25, SNX9, SOCS7, SPATA6, SPEG, SPMAP1, SPON2, SPP1, SPRED2, SPTBN1, SRD5A3, SRGAP2, SRPX2, SRRT, SRSF11, SRSF2, SRSF8, SSBP2, SSR3, SST, ST8SIA6, STAMBPL1, STARD4, STMN1, SUB1, SUPT16H, SYN1, TACR1, TAF1, TAF4, TAGLN, TANK, TAP2, TBC1D2B, TBCD, TCF12, TCF4, TECR, TFPI, TFRC, TGM2, THBS3, TIA1, TICRR, TIGAR, TIMP1, TLE3, TLR6, TM4SF18, TM7SF2, TMBIM4, TMEM106A, TMEM204, TMEM38B, TMOD1, TMPO, TNK2, TNNT1, TOP2A, TRAF3IP2, TSC22D4, TSPAN1, TSPAN13, TSPAN14, TSPO2, TSR3, TTC12, TUBA3C, TUBB6, TUT7, TXN, TYMS, TYRO3, TYSND1, UBA7, UBE2B, UBE2D4, UBE2O, UBQLN4, UGDH, ULK1, UNG, URI1, USP34, VAMP4, VEGFA, VGF, VIM, WDR11, WDR24, WDR82, WDR83OS, WIPI1, WSB1, XDH, YAF2, YIF1A, YJU2, ZC3H12A, ZC3H18, ZMIZ1, ZNF174, ZNF175, ZNF264, ZNF267, ZNF510, ZNF589, ZNF672, ZNF736, ZNF738, ZNF85

Column: ADVS-8-2101458-s006.xlsx-S_Table_8_1_TCGA-Unnamed_167
Caption: Supporting Table 8.1  Click here for additional data file
Genes (697): ABCB1, ABCF1, ABCG2, ABTB3, ACADL, ACAN, ACP5, ACSL3, ACSM3, ACTR2, ACVR2A, ADAMTS12, ADAMTS4, ADAMTSL3, ADCY1, ADGRA2, AGO2, AGPAT5, AGR2, AKAP12, AKR1B10, AKT1, ALDH1A1, ALDH5A1, ALDOC, ANAPC7, ANGEL1, ANGEL2, ANKRD1, ANKRD13A, ANP32A, ANP32E, ANXA1, ANXA2, AP1S2, AP5Z1, APPL2, ARAP2, AREG, AREL1, ARHGAP35, ARHGDIA, ARHGEF4, ARHGEF40, ARIH1, ARL6IP1, ARPC2, ARPP19, ARSJ, AS3MT, ASB7, ASIC2, ASPH, ATAD2B, ATL3, ATP4B, ATP5MJ, ATRNL1, AURKA, AVPI1, B4GALT4, BIN1, BIRC3, BMPR2, BRAF, BSDC1, BSG, BTBD10, BUB1, BUB1B, C1QA, C4A, CA3, CACHD1, CACNA2D1, CADPS2, CALM2, CALU, CARD10, CASP1, CBARP, CBLL1, CBS, CCDC184, CCDC47, CCL5, CCRL2, CD2, CD200R1, CD274, CD36, CD44, CDC34, CDC42BPA, CDC42EP1, CDC6, CDC7, CDK1, CDK5R1, CDKN1A, CDKN1B, CDKN2B, CDKN3, CDON, CELSR2, CENPE, CERS2, CERT1, CETN2, CFAP20, CFB, CFD, CFI, CFL2, CHAF1A, CHI3L2, CHIC2, CHORDC1, CHRM3, CHST2, CHST5, CIAO1, CIMIP1, CISD1, CIZ1, CKS1B, CLDN10, CLDN4, CLEC14A, CLIP3, CLPB, CLU, CNTN6, COL12A1, COL6A1, COL6A2, COX20, COX4I2, COX6A1, CPM, CPSF4, CR2, CRABP2, CRAMP1, CRBN, CRKL, CRMP1, CRYBA4, CSF2RB, CSNK2A1, CSRNP2, CSTA, CTPS1, CTSD, CTSH, CUL2, CXCL11, CXCR3, CXCR4, CYFIP1, CYP3A4, CYP46A1, DAP3, DCPH1, DCUN1D1, DDAH2, DDIT3, DDR1, DELE1, DGCR2, DGKA, DHX9, DNAJB9, DNAJC8, DOCK1, DSG2, DUSP5, DYM, DYNLT2B, DYNLT3, DYRK2, EDNRA, EEF1A2, EFCAB6, EFHD1, EFTUD2, EGR1, EIF4EBP2, EIF4G2, ELOVL2, EML4, ENO2, EPB41L4B, ERCC2, ERCC6L, ERLIN2, ETHE1, ETV7, EVA1B, EVA1C, EXOSC2, EXOSC4, EXT1, EZH2, F13A1, F13B, F2R, F8A1, FAF1, FAM107B, FAN1, FANCM, FARSA, FAT2, FDPS, FGF1, FGFR1, FGFR2, FIGNL1, FKBP15, FKBP9, FLNA, FLRT2, FOXC2, FOXO1, FOXO3, FXN, FYN, FZD8, FZD9, GABRA2, GABRB1, GABRP, GADD45B, GALC, GALNT17, GARIN5A, GCA, GCC2, GDF15, GDNF, GEMIN5, GFER, GFOD1, GHITM, GK, GLB1L2, GLS, GM2A, GMFG, GNAI2, GNB4, GOLM1, GPAA1, GPC3, GPR171, GPR87, GPRASP3, GPRC5A, GRIA2, GRIN2C, GRM4, GRWD1, GTPBP10, GULP1, H2AC16, H2AC4, H2AX, HABP2, HAMP, HAO2, HBB, HBD, HDAC9, HELLS, HELZ, HERC1, HERC4, HES1, HGF, HIP1, HLA-DQA1, HMGCS1, HNRNPA1, HNRNPC, HOPX, HOXA5, HOXC8, HPD, HPGD, HPRT1, HRAS, HRH1, HSD17B7, HSDL2, HSPB1, HSPD1, HSPE1, HTR7, IDE, IDH3B, IFIT1, IFIT3, IFNGR1, IGSF1, IKZF2, IL24, IL4R, IL5RA, ILF2, IMPA2, INPP5J, IPO4, IPO8, IQSEC3, IRF9, IRX5, ITGA6, ITGB2, JAG2, JAKMIP1, JUN, KANK2, KCNH2, KCNJ10, KCNJ16, KCNJ3, KCNJ8, KDM5D, KHNYN, KLF10, KLF5, KLF8, KLHL9, KMO, KRR1, LAMC1, LATS2, LDLR, LHCGR, LHFPL1, LIFR, LMNA, LMO3, LMO4, LMTK1, LOX, LPGAT1, LPIN1, LRRC1, LYN, LZTFL1, MAF1, MAGOH, MAP3K8, MAP7, MAPK10, MARCKSL1, MAST4, MCAM, MDM2, MDM4, MED15, MED21, MEF2C, MFGE8, MGP, MKNK1, MMP2, MMP24, MPC2, MRFAP1L1, MSN, MT1F, MT1G, MTHFD1, MYO10, NAGS, NAPSA, NBN, NCAPG, NCBP2, NCEH1, NDUFA1, NDUFA8, NDUFB7, NEDD9, NEK7, NFIL3, NFKB2, NFYB, NHSL1, NIP7, NME3, NOCT, NOG, NOL9, NOP56, NPEPPS, NPFFR1, NRN1, NSD2, NT5C1B, NTAQ1, NTRK1, NUDT11, NUP133, NUP43, NXPH1, OAZ2, OCIAD1, OGDH, OGDHL, OGG1, OGN, OGT, OPRM1, OR10A4, OR52J3, ORM1, ORMDL1, OTP, OTULINL, OXER1, P2RY12, P4HB, PAQR6, PARD6A, PATJ, PCDH9, PCF11, PCP4, PDE4A, PDS5A, PDSS2, PECR, PELI3, PEMT, PEX3, PGM2L1, PGP, PHF13, PIK3CA, PILRB, PIN1, PIP4P2, PKIA, PKP1, PLA2G6, PLAG1, PLCB4, PLCD1, PLCH1, PLEKHH1, PLIN5, PLVAP, PM20D1, PMP22, PNMA1, POLE, POLR2B, POLR3E, POMT2, POPDC2, POU2AF2, POU4F1, PPA1, PPIF, PPP1R15A, PPP2R3C, PPP2R5C, PPP3CC, PRADC1, PRCC, PRCP, PRDX1, PRKAB2, PRKCA, PRKCD, PRKCH, PRKCSH, PRMT5, PRSS1, PSMC3IP, PSME2, PTAR1, PTBP3, PTK2, PTPN3, PTPRD, PTPRF, PTS, PUDP, PUF60, PUS10, QTGAL, RAB27B, RAB2A, RAD51C, RALB, RALGAPA1, RARRES1, RBBP6, RBM12, RBM12B, RBM38, RBX1, RER1, RFC2, RFFL, RGS12, RGS16, RHOB, RHOC, RIBC1, RIPK4, RLF, RMND5B, RNF4, RPL14, RPL30, RPL5, RPRM, RPS15, RPS6KA6, RSL24D1, RUBCN, RXRB, S100A6, SAP18, SCHIP1, SCUBE2, SDHAF3, SEC13, SEC22B, SEH1L, SELENOP, SELENOT, SEMA4A, SERBP1, SERP1, SERPINE2, SERPINF1, SERPINH1, SESN2, SF3A1, SFRP1, SGCD, SH3BGRL, SH3KBP1, SIRPA, SIVA1, SLA, SLC11A2, SLC16A1, SLC16A4, SLC23A2, SLC24A1, SLC25A24, SLC25A36, SLC36A1, SLC39A3, SLC6A1, SLC9A1, SLCO5A1, SMCO4, SMS, SNRPD1, SNRPN, SNX10, SOAT1, SOCS6, SOS1, SP110, SPINK2, SPINK5, SPINT1, SPON1, SPP1, SPTLC2, SREBF2, SRGN, SRI, SRPK2, SSBP2, SSR1, SSR4, ST13, STAM2, STARD6, STAT3, STEAP2, STK3, STXBP2, STXBP6, SUB1, SUCLA2, SYT14, SYT15, TACR3, TAF4B, TAOK1, TAP1, TASOR2, TAX1BP3, TBC1D4, TBCE, TBL1X, TBL1XR1, TCF4, TCFL5, TDG, TDRD7, TEP1, TFEC, TGFBI, TGFBR3, TIA1, TIMM10, TIMM9, TIMP2, TKTL1, TMCC1, TMEFF2, TMEM106C, TMEM222, TMEM248, TMEM72, TNC, TNFRSF11A, TNFRSF11B, TOMM22, TPD52L1, TPRG1L, TRA2B, TRHR, TRIM16, TRIO, TRO, TRPM1, TRPV3, TSPAN3, TSPAN7, TUBB4A, TUSC3, UBASH3B, UBC, UBE2A, UBE2J1, UBE2K, UBE2S, UNC13D, UNC5CL, UNG, UPF1, URI1, UROS, USP10, USP14, USP21, VASH2, VCAM1, VCPKMT, VEGFC, VEGFD, VGLL3, VMA12, VPS36, VPS50, VWA1, WDR46, WNT1, WRAP73, WWP1, XPO1, XRCC2, XRCC5, YIPF6, YWHAZ, ZBTB45, ZBTB5, ZC3H4, ZCCHC10, ZDHHC14, ZFHX4, ZFP36L2, ZFPM1, ZMYND11, ZNF3, ZNF385D, ZNF391, ZNF493, ZNF546, ZNF593, ZNF618, ZNF638, ZYX

Column: ADVS-8-2101458-s006.xlsx-S_Table_8_1_TCGA-Unnamed_168
Caption: Supporting Table 8.1  Click here for additional data file
Genes (691): AAGAB, ABCF2, ACAA1, ACAD9, ACADL, ACLY, ACOT9, ACSL4, ACVR1B, ADAM12, ADAMTS9, ADAMTSL2, ADGRB3, AGO1, AKAP12, AKNA, AKR1B1, AKR1C1, ALDH1A3, ALDOC, AMY1A, ANAPC11, ANKH, ANKRD17, ANKRD40, ANXA1, ANXA11, AP3B2, AP4S1, APLP1, APP, APRT, AQP9, ARHGAP15, ARHGAP24, ARHGAP32, ARHGEF15, ARHGEF28, ARHGEF3, ARMCX1, ARNT, ARPC5, ARSI, ASPRV1, ASS1, ATM, ATP10D, ATP6V0C, ATP6V0E1, ATRX, AURKA, AUTS2, B2M, B3GALNT2, B3GALT1, BAALC, BACC1, BACE2, BASP1, BAZ1A, BBLN, BDH1, BIN3, BLM, BLMH, BMERB1, BPNT2, BRCA1, BRF1, BRMS1, BRSK2, BTG1, BTG2, C11orf68, C16orf54, C3AR1, C5orf24, C6orf120, C7orf57, CA13, CA2, CACTIN, CALU, CAPN5, CASZ1, CAV2, CBLN4, CCDC32, CCL14, CCL16, CCL27, CCL3L3, CCND1, CCND2, CCT6A, CCT7, CD151, CD24, CD244, CD2AP, CD34, CD48, CD53, CD82, CDC27, CDC42BPA, CDC42EP3, CDCA7L, CDH16, CDK1, CDK11A, CDK2, CDK5RAP2, CDKN1A, CDO1, CDON, CELA1, CENPW, CER1, CFAP210, CFB, CGNL1, CHCHD4, CHFR, CHL1, CHRNA3, CHRNG, CISD2, CKAP5, CLCF1, CLDN1, CLIC2, CLIC4, CLIP3, COL14A1, COL6A1, COPZ1, COQ7, CPM, CPNE9, CR2, CRY1, CSGALNACT1, CSGALNACT2, CSTB, CTC1, CUL7, CX3CR1, CXCL12, CXCL6, CXCL8, CXCR5, CYBB, CYP19A1, CYP26A1, CYP2C19, CYP2F1, DBP, DBT, DCAF8, DDHD2, DDR1, DEFB103B, DEFB132, DGKB, DHX8, DIPK1A, DLGAP5, DMC1, DMPK, DNAJA1, DNAJC1, DNHD1, DNM1, DOCK6, DPP3, DRC4, DRD1, DROSHA, DSG3, DUSP1, DUSP23, DUSP4, DYNC1I2, EFCAB11, EGR1, EID1, EIF4G1, ELAPOR1, ELF3, ELL2, ELMO3, EMC9, ENO1, ENO2, EPB41L4B, ERI2, ESPL1, EXOC5, F8A1, FABP5, FAM3C, FAM81A, FANCA, FANCG, FAT1, FAXC, FBXL4, FBXL5, FBXO21, FBXO42, FERMT2, FGF3, FGFR3, FKBP11, FKBP5, FLI1, FLT3LG, FNDC3B, FOXN3, FTL, FUNDC1, GABRG3, GALR2, GATA1, GATA3, GBGT1, GEM, GGCT, GGH, GIMAP6, GNA11, GNG11, GOSR1, GPHN, GPM6B, GPR107, GPR137B, GPR27, GPR88, GPX1, GRAMD4, GRAP, GRHL2, GRIN3B, GRINA, GRM6, GZF1, H2AC18, H2AJ, H2AX, H2BC21, HAGH, HAL, HAMP, HAUS6, HBE1, HBS1L, HCLS1, HERPUD1, HES2, HGFAC, HIF1A, HIP1, HIRA, HK2, HLA-DMA, HMOX1, HNF4G, HNRNPM, HOXB6, HOXC10, HOXC11, HOXD1, HP, HPGD, HPN, HSP90AB1, HTR2A, HTT, HUS1, HVCN1, ID2, IDH2, IFT74, IGFBP3, IGFBP4, IGL, IGSF1, IL1R1, IL1RAP, IL24, INPPL1, ISCU, ISG20, ITGA5, ITGAE, ITGAL, ITGAM, ITGB8, ITPRIPL2, JCHAIN, KANSL2, KCNG1, KCNJ5, KCNK1, KCTD2, KDELR1, KDELR3, KDM4B, KDR, KHSRP, KIF15, KIF18A, KIF24, KIF2C, KLRG1, KMO, KPNA4, KRR1, KRT75, KRTCAP3, L3MBTL3, LAMB3, LAMC1, LAMP3, LANCL2, LARGE1, LARP6, LARS1, LDOC1, LEMD3, LIFR, LIG4, LIPC, LIX1L, LMO4, LMOD1, LONP2, LPCAT1, LPP, LRP4, LTF, LYPLAL1, MAFA, MAFF, MAFG, MAGEC2, MAGED1, MALL, MAP2K7, MAP3K12, MAP4, MAPK1, MAPK8, MAPRE1, MARCKS, MBD1, MBIP, MCM2, MCM7, MCTP1, MDK, MED23, MEF2D, METAP1, METTL15, MGA, MINDY2, MIS18BP1, MMP12, MMP15, MMP25, MPEG1, MPI, MPO, MPP3, MRPL11, MRPL17, MRPL9, MSANTD1, MSH6, MSRB3, MT1X, MTHFD2, MVP, MYB, MYH8, MYL9, MYO1D, MYO6, NAA35, NACAD, NAGPA, NCAPG, NCAPH2, NCF2, NCKAP1, NDC80, NDUFAF1, NDUFAF4, NDUFB8, NDUFS1, NDUFS4, NDUFV1, NEFH, NEIL3, NEK4, NFIB, NFKB2, NKAIN1, NLGN4X, NNT, NOP58, NPS, NPTX2, NQO1, NR4A2, NRAS, NRCAM, NREP, NSMCE4A, NTHL1, NUAK1, NUDT3, NUMA1, NUP155, NUP210, OGT, OMD, OR4L1, OR4N4, OR5D16, PACSIN2, PAG1, PALLD, PANK4, PARP1, PC, PCDH10, PCDH20, PCDH9, PCOLCE, PDE2A, PDE9A, PDLIM5, PEA15, PEX12, PGM1, PHF19, PHLDA3, PHOSPHO2, PI3, PIK3R1, PITX3, PKP3, PLA2G2A, PLA2G2E, PLAAT3, PLAUR, PLBD1, PLD1, PLEKHA2, PLIN2, PLPBP, PLPP3, PLPPR5, PNN, POLG, POLR1E, POLR3G, POP7, PPCDC, PPL, PPM1F, PPOX, PPP1R3C, PROX1, PRR15L, PRR4, PSG7, PSME4, PSMG4, PSPH, PTEN, PTGIS, PTGS1, PTP4A3, PYGM, R3HDM1, RAB22A, RAB31, RAB3A, RAB3GAP2, RAB5A, RAB6A, RAB6B, RACGAP1, RAD21, RAD51C, RALGAPA1, RALGDS, RALY, RANBP1, RAPGEFL1, RARS1, RASA1, RASA4, RBBP6, RBFOX1, REXO2, RFLNB, RGS2, RMND5B, RND1, RNF10, RNF170, RNF2, RPA3, RPL10, RPL23, RPL27A, RPL37, RPL6, RPL7, RPS6KA5, RUFY3, RUNDC3A, RUNX1T1, RYR2, S100A13, S100A4, S100P, SAC3D1, SAMD4A, SARS2, SATB1, SCD, SCG5, SCGB1A1, SCYL3, SDC3, SEC61B, SELE, SEMA4B, SEMA4C, SEMA6D, SENP1, SERF2, SERPINA1, SERPINA6, SERPINF2, SERPINI1, SESN3, SETD5, SFN, SFRP1, SFXN3, SGK1, SGSH, SH2B3, SIRPA, SIVA1, SKIC8, SLAIN2, SLC1A4, SLC25A19, SLC27A3, SLC31A2, SLC35B2, SLC35G2, SLC38A7, SLC39A2, SLC6A1, SLC6A2, SLC7A1, SLC9A2, SMAD3, SMIM24, SMPDL3A, SNRNP40, SOAT1, SOCS1, SON, SPDL1, SPOCK2, SPPL2A, SPRYD7, SPSB3, SRGAP1, SRM, SRP54, SRPX, SRSF3, SRSF4, SRSF7, SSTR5, ST13, ST8SIA4, STAMBPL1, STMP1, STON2, STX1A, STXBP3, SUCLG1, SUSD3, SYNCRIP, TAF1B, TAF5, TARP, TBL1XR1, TBXA2R, TCEAL9, TCF7L1, TCIM, TDRP, TENT5A, TEX12, TEX14, TFAP2A, TFAP2B, TFIP11, TGFBR2, THEMIS2, THOP1, TIMM10B, TKT, TLE2, TLE5, TM4SF4, TMC8, TMED5, TMEM106C, TMEM45A, TMEM50A, TMX4, TNFSF9, TNPO2, TOX3, TP53, TP53I3, TPM2, TRAPPC6A, TRIB1, TRIM22, TRIM29, TRIM33, TRIM69, TRMT1L, TSC1, TSKU, TUBA3C, TUBB2B, TUT4, TXLNB, UACA, UBE2B, UBE2L6, UBE2V2, UBE2W, UPP1, USP1, USP3, UTP3, VAV3, VGLL4, VIM, VKORC1L1, VSX2, VTCN1, WDHD1, WDR45, WNT3, YAP1, YPEL5, YTHDF1, YWHAG, YWHAQ, YY1AP1, ZBTB48, ZCCHC2, ZFTRAF1, ZFYVE16, ZIC1, ZMYM4, ZNF277, ZNF280D, ZNF319, ZNF347, ZNF358, ZNF429

Column: ADVS-8-2101458-s006.xlsx-S_Table_8_1_TCGA-Unnamed_169
Caption: Supporting Table 8.1  Click here for additional data file
Genes (683): ABAT, ABCA4, ABCC5, ABCD3, ABHD3, ACAA2, ACACA, ACD, ACSM5, ACTA2, ACTL8, ACVR1, ADAMTS1, ADCY9, ADGRF3, ADISSP, ADRB3, AGER, AGPAT5, AGR3, AGXT, AKAP8, AKR1B10, ALAD, ALG5, ANPEP, ANXA11, ANXA3, AOAH, APOC4, APOE, APOLD1, ARFGAP2, ARHGAP1, ARHGAP45, ARHGDIG, ARHGEF10L, ARHGEF3, ARID5A, ARL2BP, ARPC2, ART5, ARVCF, ASCL1, ASF1B, ASZ1, ATP1B1, ATP6V1C1, ATP7A, AUH, B3GALNT1, B4GALT1, BARX1, BCAT1, BCCIP, BCL2L11, BCL2L13, BCL2L15, BCOR, BDNF, BIRC5, BNC1, BRD2, BRMS1, BTBD3, BTG2, BTLA, BUB1, BUB3, C1QTNF6, C6orf141, C7orf57, CA5B, CANT1, CASK, CASP4, CAT, CBFB, CCDC69, CCDC77, CCDC81, CCL16, CCL19, CCN1, CCNG2, CCR9, CD300LF, CD3E, CD55, CDC14A, CDC42, CDH1, CDK2, CDKN1C, CDON, CELA2A, CENPF, CENPN, CFDP1, CHD9, CHMP4B, CHST4, CIMIP2B, CKS2, CLCN4, CLIP4, CLK3, CLK4, CLPTM1, CLSTN2, CNOT4, CNOT9, COBL, COL13A1, COL4A1, COL4A2, COL4A5, COPB2, CPA3, CPSF7, CREB1, CRY1, CSTA, CTSD, CYP1B1, CYP2J2, CYTH4, DCDC2, DDX17, DDX23, DDX39A, DENND3, DES, DGKA, DGKG, DIABLO, DIO2, DIP2B, DLC1, DLEU7, DNAAF2, DNAJC19, DPYSL2, DRD2, DUSP6, DYNC1I1, DYSF, EBP, ECI2, ECM2, EDAR, EEF1E1, EFHD1, EHBP1L1, EHD1, EIF1B, EIF5A, ELP2, EMCN, EML2, ENC1, ENOPH1, ENPP4, EPHB3, EPX, ERBB2, ERCC6L, ERO1A, ERP29, ESF1, ETFDH, ETV5, EXOC4, EXOSC7, EZH2, FABP1, FADD, FAM107B, FAM177A1, FAM76A, FARSA, FBL, FBXL14, FBXO21, FBXO7, FCAR, FCRL3, FGF7, FGFR1, FIRRM, FKBP15, FKBP1A, FLII, FMN1, FOSB, FOXD4L4, FRMD6, FST, FUCA1, FUNDC1, FYRD1, FZD10, GABBR1, GABBR2, GALC, GASK1B, GATA6, GATD3, GBA3, GDF11, GDF3, GFPT2, GGCT, GIMAP1, GINS2, GLDC, GLYR1, GMFB, GMNN, GNA12, GNAS, GNAZ, GOLGA8H, GP9, GPN3, GPX3, GPX4, GRK3, GRM3, GRM7, GRN, GSN, GSPT1, GSTM3, GTF2H4, GTPBP4, GUCY1A1, GZMA, H1-2, H2AC20, H2AX, H4C14, HADHA, HAL, HAUS5, HBG2, HDAC9, HEATR9, HERC1, HES6, HFE, HHEX, HHIP, HIF3A, HLA-DRB1, HMG20B, HMGCS1, HNMT, HNRNPA1, HNRNPD, HNRNPM, HOMER1, HOPX, HSP90AB1, HSPH1, HTR2C, IDH2, IDH3G, IER2, IFFO1, IFI35, IGF2BP3, IGFBP3, IGFBP5, IGLL1, IKBKG, IL18R1, IL24, IL31RA, IL33, IL6, IMPACT, INTS6, IPPK, IRAG2, IRAK1, IRS2, ISG15, ITCH, ITGA6, ITPKB, IZUMO4, JAK2, KANK1, KAT6A, KCNJ16, KCNJ4, KCNK2, KDM2B, KDM6A, KIAA0319L, KIF20A, KIF23, KIF3B, KIN, KLF11, KLHDC3, KLHL5, KLRF1, KLRK1, KRCC1, KRR1, KRT7, KYNU, L1CAM, LAMA3, LBR, LCK, LCP1, LEP, LGALS3, LGR4, LIG4, LIMCH1, LIMK1, LIN28A, LIPG, LITAF, LPCAT1, LPP, LRP11, LRRC23, LSAMP, LSM2, LSP1, LYPD1, LYPD3, LYPLA1, LYST, LZTS2, MAF, MAFB, MAL, MANBA, MAOA, MAP1A, MAP3K11, MAP3K8, MAPK1, MAPKAPK2, MAS1, MATR3, MC1R, MCM3, MCM6, MCTP2, ME3, MED13L, MED17, METTL23, MFSD2A, MGLL, MICAL1, MID1, MIEF1, MINDY1, MKI67, MMP26, MMP9, MOB3A, MPC1, MPHOSPH6, MPZ, MRM2, MRPL49, MT1HL1, MT1X, MTARC1, MTMR3, MYBPC1, NAALAD2, NACC2, NAP1L1, NASP, NBPF11, NCOA2, NDRG1, NDRG2, NDUFB8, NEDD4L, NFAT5, NFATC1, NFATC3, NFYB, NHS, NID2, NLRC5, NLRP1, NME4, NMT1, NNT, NOL8, NOP56, NPM3, NPTXR, NR2F2, NSMAF, NTF3, NUP133, NUP88, OARD1, OBSL1, OCIAD1, OR10A7, OR2Z1, OR4K1, OTOP2, OTUB1, PAIP2B, PAPSS2, PBX3, PCBP4, PCM1, PDGFC, PDIA3, PDLIM5, PDS5B, PEG3, PELI1, PES1, PF4, PGAP1, PGLYRP1, PGR, PHC2, PHF8, PHKA2, PHOX2B, PICALM, PIK3IP1, PILRB, PIP5K1A, PITPNA, PJA1, PLA2G10, PLA2G3, PLAAT2, PLAC8, PLAT, PLCL1, PLCXD2, PLEKHF1, PLK1, PLOD2, PMEPA1, PMM1, PMS1, PNP, POMGNT1, PPFIA1, PPIE, PPIG, PPP2R5E, PPY, PRAG1, PRELID1, PRKAR2B, PRPS1, PRPS1L1, PRSS2, PSMC3, PSMD10, PTHLH, PTPRF, PXK, PYCR1, QKI, RAB1A, RAB2A, RAB42, RAB5A, RAB5B, RAB5IF, RAD9A, RAI14, RAN, RAP1A, RASL11B, RBM8A, RBPMS, RDX, REN, RFFL, RFNG, RGS2, RIT1, RNASEH1, RNF5, RPL28, RPL7, RPS10, RPS15A, RPS20, RSRC1, RSRC2, RSRP1, RTN1, RTN4R, RUBCN, RUBCNL, RUNX1, RXRB, SCD, SCLY, SCN1B, SCN3B, SDCBP, SDF2L1, SEMA3C, SEMA4C, SEMA6A, SEMA6D, SEPHS2, SERBP1, SERPINB2, SERPINE2, SERPINF1, SFPQ, SH2D3C, SH3BGRL, SH3GLB1, SHKBP1, SHMT2, SIGIRR, SKP2, SLAMF8, SLBP, SLC10A2, SLC10A3, SLC12A2, SLC23A2, SLC25A6, SLC27A6, SLC2A8, SLC35G2, SLC37A2, SLC39A6, SLC40A1, SLC6A3, SLC9A2, SLFN5, SLIT2, SMAP1, SMARCB1, SMC1A, SMIM15, SNAPC1, SNRPE, SOX12, SOX17, SPECC1, SPP1, SRPX2, SRSF3, SRSF6, SSX2IP, ST3GAL6, STAB1, STAC, STAT4, STAT5B, STEAP3, STIL, STK11IP, STK17B, STK24, STMN4, STX6, STXBP1, SUCLG1, SUMO2, SUV39H1, SYBU, SYNCRIP, SYNE1, SYNM, SYT11, SYT9, TACR3, TAF1B, TAF6, TAF9, TALDO1, TASOR2, TAX1BP1, TBCEL, TBL3, TBP, TCF12, TCF3, TEAD2, TECR, TESC, TFAP2E, TFF1, TFF3, TFPI, TFRC, TGFB2, TGM2, TLE2, TLE5, TLR2, TLX3, TMCO2, TMEM160, TMEM70, TMEM94, TNC, TNFAIP2, TNFRSF11B, TNNI3, TNPO1, TOMM70, TOR1A, TRAT1, TRH, TRIP10, TRPT1, TSC22D3, TSLIG3A, TSLP, TSPAN3, TSPOAP1, TSPYL1, TSPYL2, TTYH1, TUBA3D, TUBB, TUBG1, TUG1, TXNDC17, TXNRD1, TYW1, UBE2D1, UBE2Q2, UBL4A, UBQLN2, UPF1, UQCRC1, URB2, UTRN, VGLL1, VOPP1, VPS37C, VPS41, WASHC2C, WBP2NL, WEE1, WNK3, WNT7A, XBP1, XIAP, XPC, XRRA1, YES1, ZC3H15, ZCCHC10, ZEB2, ZFHX4, ZFP36L1, ZFR2, ZKSCAN8, ZNF124, ZNF138, ZNF219, ZNF550, ZNF574, ZNF623, ZNF638, ZNF878, ZRANB2, ZYX
